Paper: PMC4099420
Gene lists read by software from the paper's tables and supplementary files (Rummagene). Names were converted to human gene symbols, whatever the organism studied; row order is not kept.

Column: pone.0102331.s002.docx-0-Table_S2_Differentially_expressed_genes_up-regulated_in_response_to_IFN-β_a
Caption: 115 up-regulated genes were found following IFN-β treatment, but no down-regulated genes (Fig. 3A, **Table S2**)  Differentially expressed genes up-regulated in response to IFN-β. (DOCX)  Click here for additional data file
Genes (106): ADAR AIM2 APOL3 ARHGEF3 CCL3L1 CD38 CHMP5 CMPK2 CXCL10 DDX60 DDX60L DHX58 DOP1A DTX3L DYNLT1 EHD4 EIF2AK2 ENDOD1 ENPP2 EPSTI1 EXOSC9 FBXO6 GBP1 GBP4 GBP5 GCH1 GMPR HAPLN3 HELZ2 HERC5 HERC6 HES4 HESX1 HSH2D IFI16 IFI27 IFI35 IFI44 IFI44L IFI6 IFIH1 IFIT1 IFIT2 IFIT3 IFITM1 IFITM3 IGFBP4 INPP1 IRF7 ISG15 ISG20 KCTD14 LAG3 LAMP3 MNDA MX2 MYD88 NEXN NT5C3A NUB1 OAS1 OAS2 OAS3 OASL PARP10 PARP12 PARP14 PARP9 PDGFRL PI4K2B PLAAT2 PLSCR1 PPM1K PRKAG2 RIGI RNF213 RSAD2 RTP4 SAMD9 SAMD9L SIGLEC14 SLFN5 SP100 SP110 STAP1 STAT1 STAT2 TAP1 TDRD7 TLR7 TNFSF10 TNFSF13B TRANK1 TRIM21 TRIM22 TRIM25 UBA7 UBE2L6 UNC93B1 USP18 WARS1 WDFY1 XAF1 XRN1 ZBP1 ZNFX1

Column: pone.0102331.s003.docx-0-Table_S3_Top_20_differentially_expressed_genes_down-regulated_in_response_to_IFN-β_a
Caption: were found following IFN-β treatment, but no down-regulated genes (Fig. 3A, Table S2 and **Table S3**)  Top 20 differentially expressed genes down-regulated in response to IFN-β. (DOCX)  Click here for additional data file
Genes (17): ATXN1 CBLB CERK GLS IL27RA IRAG2 KLF2 LAMC1 OXTR PRAG1 RASSF2 SGK1 SLC25A42 STEAP1 TNS3 TOX2 TP53INP1
